Paper: PMC12041276 (part 1 of 2)
Source: Rummagene, which extracts columns of genes from supplementary tables. Genes are given as human symbols even where the study used another organism, and not in the table's order.

Column: 41598_2025_99853_MOESM2_ESM.xlsx-a-ABL1
Genes (64): DCLRE1C, BRD4, FEN1, ACTG1, ABCC1, ASH2L, LIG4, ATAD5, EXO1, ATXN7L3, EP300, ACTR5, ASF1A, CCNB1, AUNIP, BABAM1, OTUB1, CDCA5, ARID2, CDC6, ALKBH3, ERCC6, CAST, DCLRE1A, BOD1L1, APEX1, ATG13, ARID4B, BEND3, MAD2L2, ERCC2, POLE3, ABL1, ARPC4, COPS4, DDRGK1, AR, UBE2C, CTNNBL1, AHR, ATM, ANAPC15, DKC1, EME1, ARIH1, BRCA1, ATR, CCAR1, BAZ1B, MED1, APLF, CETN2, BLM, AXIN1, RAD51B, ERCC1, ACTR1A, BRCA2, ACTB, AHCYL1, ANKRD17, ANAPC13, ARNT, CHTF18

Column: 41598_2025_99853_MOESM2_ESM.xlsx-a-ACTR5
Genes (101): POLA2, BABAM1, DDX11, ESR1, POLK, ARNT, APEX1, BEND3, AR, ANAPC13, BRCA1, BRD1, DCLRE1A, H2AX, NPLOC4, AIP, BBC3, CABIN1, RAD51C, ATRIP, GET3, CUL4A, UBA5, DSCC1, DDX5, ERCC5, POLH, AUNIP, CELF1, CALM3, ATP1A1, MLH1, MAD2L2, BRD9, CHTF8, CCNB1, MCM8, FAN1, DCP2, ANAPC2, ATM, CHERP, BLM, POLE3, BARD1, ATXN7L3, DBF4, EP300, ACTG1, FANCB, FANCA, ERCC6, CBFB, BCL2L1, ASCC1, RNF168, MRE11, ESCO1, ACTB, ERCC3, BOD1L1, HUWE1, MED12, CDK12, ARID2, POLE4, MUS81, LIG4, KPNA2, ATR, APTX, ERCC2, BRD4, COPS8, AXIN1, ATAD5, CDC25A, UBE2G1, BRIP1, BRD7, CNOT1, ANAPC15, AHR, ERCC8, ATMIN, DCLRE1C, EXO1, ERCC1, CERS2, LIG1, BRCA2, ARIH2, CAB39, ACTR5, ANKRD17, CDK2, FEN1, APEX2, ASF1A, AMBRA1, CBX1

Column: 41598_2025_99853_MOESM2_ESM.xlsx-a-APEX1
Genes (127): FIGNL1, MRE11, DCLRE1C, MAU2, RNF8, UFC1, EAPP, BARD1, HUS1, POLE3, CBX1, ATAD5, BRD9, POLE4, CDC25B, EME1, AR, MED16, DMAP1, CIRBP, DDX11, EXO1, ERCC3, ASCC3, ERCC1, NBN, BABAM1, CSNK2A2, ACTG1, ORC2, BRD7, LIG1, FANCI, ARIH1, GTF2H1, ARID4B, ERCC5, GTF2F1, DIS3, CCAR1, POLA2, CREB1, EPC1, ERCC4, CHERP, BCL2L1, ACTR5, ATR, MLH3, ATRIP, CEBPB, CHTF18, HSF1, BCAP31, MSH2, CABIN1, BRCA1, HIRA, DSCC1, CUL3, POLK, CENPC, CNOT1, BLM, ARIH2, HRAS, AUNIP, BAP1, CPSF4, DCLRE1A, ERCC2, AXIN1, BRD4, DYRK1A, DHX9, ATP6V1D, CALM3, FEN1, KDM1A, DCP2, ATM, ARNT, CCDC6, BCL3, EP300, DHX36, BRD1, CDC6, UBE2H, ASF1A, DBF4, ELL, SHLD1, RAD51D, ERCC6, REV1, DDX5, ESCO2, CBFB, LIG4, CLASP2, APEX1, ANAPC2, BRCA2, ARID2, CUL4B, MLH1, CDC25A, FANCD2, APLF, MCM9, CELF1, COPS4, FANCB, BMPR1A, AHR, MCM6, H1-5, CCNB1, DNTTIP1, BMPR2, BRIP1, RAD51C, POLH, CDC25C, MAD2L2, BAZ1B

Column: 41598_2025_99853_MOESM2_ESM.xlsx-a-APEX2
Genes (153): POLK, MCM6, BCL2L1, KDM1A, HMCES, BMPR1A, ARIH2, ORC6, CDC25B, REV1, ERCC2, BMPR2, BRIP1, CENPO, CDK2, BRD1, DHX36, BABAM1, ESCO1, SFR1, DKC1, BARD1, ATRIP, COPS8, CHERP, EME1, LEO1, FZR1, BRCA2, NAA50, UBE2L3, NPLOC4, BRCA1, GTF2H4, APTX, RAD1, XRCC2, PDS5A, BCAP31, CCNC, FANCB, BAZ1B, POLA2, ATM, EPC1, DCUN1D5, H1-5, CUL5, GATAD2A, ATP6V0C, CREB1, CSNK1A1, RAD17, MSH2, FEN1, CHTF8, BRMS1, E2F3, SLX4, CORO1C, TRIP12, FOXP1, DSCC1, H1-2, MAD2L2, PRIM1, CCNF, RNASEH2A, HUWE1, BRAP, HSF1, DCLRE1A, ARIH1, ANKRD17, H2AZ1, BAP1, CNOT1, POLD1, EXO1, ATR, DHX9, LRWD1, MUS81, ERCC1, MSH6, POLE3, MLH1, FANCC, ELL, CHTF18, CUL3, BBC3, GTF2H1, CIRBP, CYREN, POLE4, CELF1, EP300, FLCN, MAP2K7, BRD7, LIG1, OTUD5, ERCC6, ERCC4, DCLRE1C, CDC6, CDC25C, CNOT2, EDC3, BRD4, ARPC4, ASH2L, CDK12, CDC25A, BLM, REV3L, CDC37, AXIN1, POLH, DDB1, MRE11, RAD50, CTNNBL1, FIGNL1, NSD1, ERCC3, CALM3, CENPC, CUL1, AR, UFL1, CCNB1, GABPB1, CHEK1, ERCC5, CBX1, CABIN1, CBFB, CDCA5, DMAP1, DCLRE1B, APEX1, DDX11, HRAS, DDX5, AUNIP, NBN, ARNT, FOXN3, ATXN7L3, PARP1, KANSL2

Column: 41598_2025_99853_MOESM2_ESM.xlsx-a-ASF1A
Genes (165): DAPK3, MSH6, HUS1, DDX11, FIGNL1, MSH4, BLM, CCNB1, RAD17, CXXC1, H2AX, DCLRE1A, CUL1, CBX1, CHTF8, ATXN7L3, CBFB, RAD9A, ASF1A, ERCC3, PMS2, SLX4, FANCM, DDRGK1, BEND3, CDK12, POLH, PRIM1, UBE2R2, NHEJ1, BOD1L1, H1-2, CSNK2A2, CNOT2, ATP6AP1, MSH2, CHERP, XRCC3, BABAM1, KANSL3, EP300, RAD51B, BBC3, DHX9, HSF1, RFC3, FOXM1, CHTF18, FANCE, RNASEH2B, ATRIP, FAN1, POLE3, XRCC2, PARP1, BCAP31, MAPK1, PTEN, CABIN1, CENPO, CSNK1A1, BRCA1, POLA2, ESR1, RAD50, MCM8, LIG1, E2F3, CCNF, POLK, BRIP1, MCM6, PDS5A, GRB2, PIH1D1, XRN1, DCLRE1C, GTF2H1, ERCC8, DHX36, CDC6, BRD4, MMS19, ARNT, RTEL1, UFM1, ERCC1, PAXIP1, ENY2, FEN1, BRCA2, BCL3, KDM1A, GATAD2A, CNOT10, BARD1, ERCC4, DKC1, HNRNPU, POLL, ERCC5, RPA1, BRD7, POLE, CENPC, KANSL2, MAU2, CDC25C, ERCC2, GTF2H5, FBXW11, HIRA, ATM, ERCC6, CUL3, CPSF4, ATP1A1, BRD1, FAAP100, H1-5, ARIH2, FANCI, CDC25B, OTUB1, PDS5B, CNOT1, EME1, BRD9, NBN, PNKP, BCL2L1, CIRBP, CAB39, CWC27, ESCO2, MTA2, GTF2H4, POLQ, PAXX, UBR5, REV3L, ATR, ELOF1, CREB1, CDK2, MCM9, ELL, ESCO1, DCUN1D5, LMNB1, FLCN, CDCA5, DCP2, ATAD5, CHAF1A, ORC2, CDC25A, AXIN1, MAP2K7, FOXN3, TDP1, MAD2L2, TAF11, MRE11, POLE4

Column: 41598_2025_99853_MOESM2_ESM.xlsx-a-ATM
Genes (158): DDX5, RNASEH2A, CIRBP, CNOT3, CDK2, EPC1, POLE3, EREG, SMAD4, H2AX, MSH6, KDM5A, EP300, CNOT2, MND1, KDM1A, RAD18, RIF1, LIG1, FZR1, CDC25C, BRIP1, CBX1, CENPO, CNOT1, KANSL2, ERCC2, FAN1, BABAM1, CUL3, THRAP3, PPP2CA, ORC2, SLX4, RFC3, CAND1, NFRKB, BAP1, H1-5, CTNNBL1, RPA1, MTA2, IKBKB, CUL5, FANCM, HUS1, PRDX1, CENPC, DOT1L, GTF2H4, CAB39, POLL, RAD51, CDC25B, DHX36, ERCC3, NBN, BCL2L1, CDK12, CCNB1, GRB2, ORC6, FANCF, ERCC5, DDX11, FOXP1, CHTF18, ERCC8, AXIN1, ATM, POLK, HRAS, MCM8, STAG1, PRIM1, ERCC1, DCLRE1C, CAPZA1, GTF2H5, BRD7, ERCC4, LMNB1, BLM, HIRA, PDS5B, MAP2K7, BRCA2, CHTF8, BRCA1, OTUB1, XRCC3, CUL1, ERCC6, DDX42, PIAS1, NCOA4, UBE2C, MMS19, POLA2, RAD51C, BARD1, BRD4, BMPR2, MLH1, BOD1L1, PMS2, KANSL3, FANCD2, RAD50, DBF4, MCM9, SHLD3, POLE4, CDC25A, SUPT3H, CDC6, BAZ1B, MAPK1, HNRNPU, CSNK2A2, CHAF1A, EME1, PCGF1, PABIR1, MRE11, FEN1, DDRGK1, PARP1, ASF1A, RBBP8, CLK3, CREB1, FBXW7, MDC1, DMAP1, XRCC1, ATR, DCLRE1A, LIN37, DCP2, RPA2, FAAP24, HSP90AB1, POLQ, LEO1, BRD1, POLI, ESR1, FOXM1, GTF2H1, MSH2, MSH5, UBE2S, FANCI, CDYL, NAA50, CDCA5, E2F3

Column: 41598_2025_99853_MOESM2_ESM.xlsx-a-ATR
Genes (170): DMAP1, FANCG, CDK2, OTUB1, UBE2S, ATM, ITGB1BP1, MND1, LCMT1, PBRM1, DCLRE1A, H1-5, ERCC2, DAPK3, POLA2, CWC27, DCLRE1C, PHF10, NFRKB, MSH2, CENPO, CCNF, CKS2, DHX36, KANSL3, SMAD4, DCP2, HUS1, FANCB, MLH1, LIG3, TONSL, NSD1, MNAT1, RB1, FZR1, ORC6, LIN37, BRD7, CCNB1, ITGB1, CNOT10, ERCC1, PRIM1, CBFB, UBE2T, KDM5A, TP53, PMS2, STAG2, CLASP2, HTATSF1, MCM9, HROB, BRCA2, CAPZB, RPA1, TLK2, CDCA5, RTEL1, GTF2H4, MAD2L2, RAD51, DKC1, EP300, H1-2, ERCC6, DDRGK1, FBXW7, POLE4, LEO1, GLMN, SOD2, CLSPN, MRE11, PAXIP1, ORC2, H2AZ1, ERCC4, BRCA1, SMARCA4, RFC3, CUL1, E2F3, TOPBP1, MSH6, ERCC8, BRAP, RAD51D, KDM1A, DDX5, DHX9, RPA2, PIAS1, BRD1, CDC25C, XRCC3, GTF2H1, CSNK1A1, NAA25, DSCC1, BRIP1, RECQL5, DDX11, HDAC7, POLK, RAD51B, FOXN3, MCM6, PARP1, BLM, ESR1, FAN1, GNAS, CENPC, POLQ, RAD50, RAD18, MAPK1, CUL5, ATRIP, CNOT1, TAF11, RBBP8, RNF168, EME1, NEK2, CBX1, HSF1, EXO1, POLH, FEN1, BRMS1, CPSF4, DBF4, CDC25A, CUL3, HRAS, PRIMPOL, CNOT2, KANSL2, RNASEH2B, FAAP20, BRD4, BABAM1, ERCC3, BARD1, CTSH, GTF2H5, TRIP12, REV1, CDC25B, HNRNPU, LIG4, CDK10, ERCC5, NAE1, POLE3, CDYL, XPA, H2AX, MAP2K7, CDC6, CHTF8, PKMYT1, CEBPB, NAA50, FIGNL1, CNOT3, FANCM

Column: 41598_2025_99853_MOESM2_ESM.xlsx-a-ATRIP
Genes (173): CHAF1A, PHF10, GTF2H4, FEN1, ERCC8, DIS3, MSH6, CYLD, CREB1, MED1, XRCC1, KDM1A, BRCA2, PMS2, CDC25C, HUS1, POLQ, RADX, GNA12, YWHAE, MMS19, POLA2, CUL1, CDC25B, MAP4K4, PIAS1, REV1, ZFX, PABIR1, CCNF, POLE4, DDX5, MUS81, EXO1, CNOT10, DDRGK1, CCNB1, CHTF18, TAF13, NBN, DCP2, NAA30, POLL, ESR1, BLM, MAP2K7, CNOT1, BAZ1B, SGO1, LRWD1, MTA2, BRD1, PRIM1, RBBP8, EP300, BMPR1A, RAD50, CDCA5, DCLRE1C, DYRK1A, WEE1, EPC1, CDC25A, ZNHIT3, BRD7, TP53, NSD1, H1-2, MSH2, TOP1, CALM3, RAD51C, ERCC5, XRN1, REV3L, H2AZ1, HSF1, CKS2, NAE1, NAA25, MDC1, FZR1, SHLD2, CDC6, DMAP1, ORC6, DDX11, GRB2, DHX9, POLE3, USP7, RIF1, ERCC1, GTF2F1, SMARCB1, FBXW7, CTNNBL1, HNRNPU, KMT2D, CDK2, HRAS, FAN1, DSCC1, XRCC2, RNF168, DAZAP1, MNAT1, LIG1, MYBL1, HSP90AB1, PIH1D1, MAD2L2, GTF2H1, MRE11, XPC, RNF8, PRDX1, FANCB, CXXC1, FANCC, PCGF1, H2AX, POLH, CUL5, PNKP, UBE2C, BABAM1, GTF2H5, DHX36, MAU2, DBF4, RPA2, FIGNL1, MAPK1, RFC3, PBRM1, CBFB, MCM6, FOXM1, RB1, CLASP2, RNASEH2C, FANCL, RPA1, KANSL3, CPEB4, XRCC4, COPS4, ERCC6, E2F3, RAD18, CENPC, EME1, MLH1, BRIP1, DCLRE1A, ERCC4, FBXO11, PRIMPOL, BOD1L1, CSNK2A2, DCPS, BRCA1, PMS1, LEO1, ETS1, ERCC3, PARP1, CDK12, TAF11, CNOT2, ATR, ERCC2

Column: 41598_2025_99853_MOESM2_ESM.xlsx-a-AUNIP
Genes (181): ERCC6, PRIM1, KDM5A, CUL5, CABIN1, ERCC6L2, REV1, CUL3, BRCA1, CCNF, BRD7, ESCO1, CWC27, BLM, ERCC4, MAD2L2, RNF8, HNRNPU, DOT1L, ZNF451, BRD4, BRIP1, EIF4E2, RAD51, DONSON, CNOT1, NBN, ERCC1, DIS3, CAND1, CLASP2, FANCG, UBE2C, TFDP1, FBXO11, DDRGK1, RMI2, BMPR2, H2AX, PRIMPOL, FLCN, MED1, NAP1L4, PKMYT1, MRE11, KMT2D, PPP4C, PARP1, CNOT3, MNAT1, MSH6, HMCES, MED12, LIG4, CIRBP, PNKP, SLX4, KLF6, RB1, FANCM, DMAP1, NAA30, USP9X, MMS19, DSCC1, FANCL, KDM1A, RNASEH2A, MAP2K7, CDCA5, MAU2, CDC25A, ERCC2, MDC1, ERCC3, LIG1, EXO1, MCM6, CDH3, GTF2H5, RTEL1, DKC1, BAP1, CCNB1, RECQL5, PAGR1, CBFB, RPA2, OTUB1, XRCC1, MAPK1, CDC25C, H1-5, RPA1, CCAR1, DDX11, CHTF8, GRB2, RIF1, CCDC15, CNOT2, ERCC5, TAF3, RAD51D, GTF2H1, POLE3, TAOK1, FBXO32, BRCA2, PHF10, CSNK2A2, E2F3, CSNK1A1, RAD17, DNAJC8, RAD50, MND1, NSD1, CDC6, NEK2, MCM8, FZR1, TLK2, POLA2, NPHP1, EME1, WDHD1, LMNB1, TRIM37, PMS2, HUS1, KPNA2, UBE2T, ERCC8, HSP90AB1, LEO1, MLH1, CDK2, FIGNL1, GTF2F1, FBXW11, SRCAP, SMARCB1, EP300, POLL, GORASP1, MUS81, CUL1, FEN1, CDK10, THOC1, FOXN3, EPC1, NFKBIA, GTF2H4, PIH1D1, RAD18, FANCA, XRCC3, DDX5, HIRA, DHX9, ESR1, DCPS, TAF13, FANCB, PSMC3IP, FBXW7, RFC3, TP53BP1, DCP2, NAA35, RNF111, CNOT10, CENPO, MSL1, DHX36, ORC2, ETS1, FANCD2, REV3L

Column: 41598_2025_99853_MOESM2_ESM.xlsx-a-BABAM1
Genes (181): NBN, GORASP1, DOHH, POLB, RMI2, KDM8, ORC6, TAF3, HNRNPU, POLE3, PPP2CA, DKC1, ERCC6, CUL3, DCP2, MED12, UBE2S, BRCA1, PTEN, SUPT3H, FZR1, CDC25B, DSCC1, PAXIP1, RECQL5, TAOK2, DMAP1, DOT1L, HUS1, EME1, EREG, BRD4, CNOT10, PARP1, H1-5, NAA25, CCNB1, NAA35, MRE11, FBXO44, MLH1, FKBPL, EXO1, CNOT3, BRCA2, FANCD2, RFWD3, H2AZ1, RTEL1, BRIP1, MDC1, H2AX, RNF113A, ERCC3, POLE4, GTF2H4, NCOA4, ENY2, FANCL, CSNK2A2, POLQ, CTSH, RAD50, NEK2, RPA2, CDC25A, TP53, CNOT2, PPM1F, KEAP1, HSF1, CENPC, H1-2, SLX4, FAN1, MNAT1, FBXW7, MMS19, CDK10, TAOK1, TP53BP1, FBXW11, CXXC1, CCNF, COPS4, XPA, ERCC2, CORO1C, CDC6, MSH6, MAPK1, REV3L, CLK3, PALB2, PHF10, RNF168, GLMN, ERCC8, LCMT1, RAD51B, BRD7, SRCAP, ESR1, LIN37, DHX9, POLH, FLCN, DDX5, MAPK14, MAD2L2, FOXM1, ERCC4, CUL1, HRAS, ESCO2, CDCA5, CYLD, SMARCA4, RAD51, FBXO11, GTF2F1, FEN1, CBX1, FANCM, NSD1, NUP188, MED16, RB1, GTF2H1, GTF2H5, PNKP, MCM8, MTA2, KDM1A, HUWE1, HSP90AB1, DCLRE1A, RNASEH2B, DHX36, DAZAP1, UBA5, LIG4, RAD1, CDK2, KANSL2, FANCB, EP300, CDC25C, DDX11, FOXP1, PSMB6, CAPZA1, BARD1, TAF8, ERCC5, FANCI, CNOT1, ERCC1, POLK, MYBL1, RPA1, ELAVL1, DAPK3, FBXO32, NAA50, RNASEH2A, ESCO1, MCM9, RFC3, PAGR1, MCM6, POLA2, TRIP12, RBBP8, DDRGK1, LIG1, DDX42, EDC3, FIGNL1, EPC1, MUS81

Column: 41598_2025_99853_MOESM2_ESM.xlsx-a-BARD1
Genes (177): GEN1, HRAS, DDX11, MND1, NAA30, LRWD1, MMS19, ISG20L2, MNAT1, CDC25B, PRIM1, PIAS1, CAPZB, PAGR1, RAD51B, NASP, DDX5, PTEN, POLK, GNA12, RAD50, ERCC6, RAD51, CUL1, HUS1, RIF1, KDM1A, SETD2, OTUB1, GTF2F1, CNOT1, RFC3, CDCA5, NEIL1, RAD51AP1, MDC1, PPP2R2A, KEAP1, HSF1, FANCM, FBXO44, EP300, ERCC4, TAOK2, BRCA2, ORC2, KMT2D, PIH1D1, CNOT2, TP53, DHX9, RNASEH2C, CENPO, HSPA4, RTEL1, PHF10, CSNK1A1, POLA2, FANCC, UFL1, LIG1, DOT1L, POLE3, FAN1, MUS81, FZR1, ERCC1, ERCC8, LCMT1, CREB1, DAPK3, XRCC4, TRIP12, DCPS, BRD7, HNRNPU, FEN1, PARP1, FOXP1, EREG, GTF2H1, ENY2, SUPT3H, ETAA1, MAD2L2, NSD1, CNOT10, MSH2, MED16, CKS2, DHX36, KDM5A, RPA2, SUPT7L, RPA1, NACC2, FIGNL1, UBR5, MAP2K7, DDX42, MCM6, SMARCA4, LIG4, PDS5A, TDP2, EME1, CUL5, FBXW11, NAA50, DYRK1A, HSP90AB1, BRIP1, NAE1, CLASP2, CCNB1, ESCO1, PSME3, TAF8, COPS8, TDP1, XRCC1, REV3L, LRRK2, H2AX, NBN, SMARCB1, GRB2, ERCC2, NHEJ1, EXO1, CUL3, POLE4, FBXW7, ESR1, RFWD3, BRMS1, ESCO2, UIMC1, DSCC1, KANSL2, CDK2, FANCA, KIF18A, TEN1, RPRD1B, MCM9, GTF2H5, XPA, CCNF, CSNK2A2, FKBPL, H1-5, HELQ, KIF4A, EIF4E2, MAPK14, H1-2, PNKP, ERCC5, CDC25C, RNF8, FANCG, RB1, NFKBIA, DCLRE1A, KANSL3, ERCC3, BAZ1B, USP7, MRE11, XPC, CNOT3, RAD51C, UBA5, GTF2H4, RAD9A, FOXM1

Column: 41598_2025_99853_MOESM2_ESM.xlsx-a-BLM
Genes (172): UFL1, POLQ, MSL1, MCM8, RB1, RAD50, PHF10, KANSL3, MAPK14, H2AX, LIG4, PPIE, POLH, HUS1, HAUS3, ERCC8, RFC3, ERCC6, NUB1, CNOT10, RNF168, XPC, MSH2, KDM1A, PTEN, EDC3, ERCC2, XRN1, MAPK1, ESCO2, HSF1, ERCC5, DCLRE1C, FBXW11, CDC25A, PALB2, RPRD2, RPA1, GTF2H4, CCS, XRCC1, ERCC3, PIAS1, DAPK3, RNF111, PDS5B, ERCC4, RECQL5, DDX5, NEK2, FLCN, CLASP2, GRB2, XPA, DHX9, PRIM1, CNOT2, NAP1L4, POLK, DDRGK1, PFN1, NEIL2, RTEL1, FBXW7, KMT2D, MNAT1, DDX42, EPC1, THOC1, CDK10, CSNK2A2, SMARCB1, RAD17, PAXIP1, CUL1, PAGR1, CDYL, GTF2H5, FOXN3, MYBL1, PSMC3IP, UBR5, DNM2, NCOA4, GLMN, RBBP8, HSP90AB1, POLE4, CDC6, SUPT7L, NAA35, TOPBP1, MPHOSPH8, RAD51D, LRRK2, UFM1, FANCM, HERC4, WEE1, CDC25C, CDC25B, CNOT3, ESR1, DYRK1A, DHX36, CDK2, HNRNPU, PARP1, H2AZ1, FZR1, ORC6, EP300, ENY2, RPA2, DCP2, DHX35, FANCB, MAP2K7, MCM6, CYLD, CUL5, ENC1, BLM, ESCO1, ERCC1, LRWD1, SRCAP, HUWE1, MUS81, FBH1, FANCA, PAN2, DKC1, CCNB1, HSPA8, RIF1, HRAS, FOXM1, ZNF451, NBN, FANCL, KIF4A, SMARCD1, LIG1, BRIP1, FXR1, SLC31A1, FANCD2, TADA1, EREG, FOXP1, XRCC2, MSH6, CNOT1, PBRM1, FIGNL1, FBXO11, DSCC1, EXO1, MDC1, GTF2H1, RAD51, MMS19, HELQ, FEN1, MAD2L2, POLE3, EME1, RHOA, MRE11, RAD51C, MCM9

Column: 41598_2025_99853_MOESM2_ESM.xlsx-a-BRCA1
Genes (170): CNOT1, UFM1, EP300, SMAD4, NTHL1, MAPK14, KANSL2, TP53, LCMT1, PDCD10, RHOA, RFC3, MMS19, FBXW11, FOXN3, DIS3, FBXW7, RIF1, NCOA4, GTF2H5, FANCE, MDC1, XRN1, DNM2, RPRD1B, RPA2, PSMB6, LATS2, ERCC2, RTEL1, RAD51B, PBRM1, MSH2, NEK2, MLH1, HUWE1, MCM9, USP1, MRE11, ISG20L2, LRWD1, LIG1, ENY2, ESCO2, GTF2H4, KDM1A, BRCA1, HAUS5, KDM5A, EME1, FAN1, DDRGK1, POLA2, CNOT2, FLCN, CDK2, TONSL, SMARCD1, RAD51C, USP7, SRCAP, POLQ, KEAP1, DCP2, FBXO32, DYRK1A, MAPK1, FKBP8, TP53BP1, MSL1, RPA1, CUL3, DHX9, NASP, DSCC1, MED1, SLFN11, NAA50, TFDP1, RAD51D, CDK12, MED12, EPC1, ROCK2, POLL, SETD2, CDC6, XRCC3, FEN1, RAD51AP1, POLK, ESR1, NSD1, GPI, ZNHIT1, TADA2B, PAXIP1, MCM8, RNF168, PDS5A, UFSP2, SMARCA4, ERCC1, RAD9A, HIRA, DAPK3, MUS81, PARP1, NHEJ1, FANCB, GOT1, CUL1, TADA1, DCLRE1A, MNAT1, HUS1, RAD50, NBN, DDX11, RMI2, MSH6, SIRT6, DBF4, RFWD3, RNF8, SLX4, HRAS, HAUS3, HSF1, FANCD2, ORC2, CXXC1, MCM6, ELAVL1, GATAD2A, CDC25C, ERCC6, SUPT20H, PTEN, FIGNL1, POLE3, DDX5, PALB2, RB1, IKBKB, CNOT3, MPHOSPH8, CNOT10, HSPA8, PIH1D1, RAD1, EXO1, FZR1, LEO1, ERCC3, CHAF1A, HLTF, PAGR1, FANCC, CDC25B, SUPT3H, ERCC4, ERCC8, LIN37, PIAS1, H2AX, CDC25A, MCPH1, HNRNPU, FOXP1

Column: 41598_2025_99853_MOESM2_ESM.xlsx-a-BRCA2
Genes (171): MMS19, H2AX, LIG4, SUZ12, PPP4C, E2F3, XRCC3, HSP90AB1, CDC25B, WDR48, ERCC6, LRRK2, PCBP1, CKAP2, GTF2H5, FEN1, CUL5, TAF11, TP53BP1, EME1, FBXO44, KDM1A, FBXO32, FANCI, HSF1, ELAVL1, IRF2BPL, FZR1, BRCA2, RPA2, FANCD2, DKC1, PUM1, CNOT1, PAGR1, ERCC5, HAUS5, SMARCB1, KANSL3, DMAP1, CDK2, DCLRE1C, RAD54L, CNOT10, RAD51B, PKMYT1, HNRNPU, XPC, KMT2D, UVSSA, NCOA4, RAD1, MED1, MND1, CNOT3, EXO1, OGG1, PPP1CC, FANCM, RNF8, MAD2L2, MRE11, TP53, CDCA5, DDX5, IKBKB, RPRD2, CDC6, ROCK2, MUS81, LCMT1, RAD18, ELL, SLX4, NFKBIA, NACC2, MCM6, NUP188, SUPT3H, ERCC8, POLE3, PMS2, RAD50, MNAT1, EP300, DHX35, TEN1, XPA, LIG1, HUS1, RIF1, RMI2, TADA2B, SMG7, DSCC1, SNAI2, ERCC1, PSMC3IP, NSD1, GATAD1, PTEN, KANSL2, PSME3, FANCF, OTUB1, PHF10, ORC6, DNAJC8, RB1, HDAC7, RNF168, DBF4, PARP1, FANCC, TAOK1, SRCAP, ERCC3, PBRM1, FIGNL1, ESCO1, DHX36, DYRK1A, GLMN, RAD17, LIN37, THOC1, MSH6, ORC2, RBBP8, DDX11, FANCB, ERCC4, GTF2F1, SDCBP, CHTF18, MCM9, NAA50, UFSP2, FOXM1, GATAD2A, MAPK1, PDS5B, HIRA, TSC1, POLE4, PPIE, UBA5, PIAS1, CUL1, RAD51C, RFWD3, PRIM1, PNKP, HTATSF1, RAD51, GTF2H1, RPA1, CEBPB, UBE2C, H1-5, RECQL5, DHX9, FXR1, HMCES, SYCE1, NBN, CNOT2, KEAP1, PAXIP1, MLH1, MDC1

Column: 41598_2025_99853_MOESM2_ESM.xlsx-a-BRIP1
Genes (170): PDS5A, RTEL1, ORC6, CUL1, FLCN, ELAVL1, RAD1, SETD2, MED1, LIG4, H2AZ1, DKC1, MCM6, EP300, POLQ, CNOT2, PBRM1, HSF1, RMI1, RPA2, GPI, ERCC4, RAD51, MAPK14, GTF2H4, POLA2, CNOT1, EDC3, RAD9A, NONO, XPA, RAD50, PABIR1, LEO1, ERCC2, MAP2K7, EXO1, ZNF207, DYRK1A, BRIP1, RAD51B, KCTD10, TAF13, PTEN, POLL, TADA2B, RAD51AP1, SUPT7L, TSC2, RAD51C, MDC1, ZNHIT1, POLK, GTF2H1, MCM9, RAD17, ESCO1, NFKBIA, PPP1CA, DHX9, ERCC6, FANCG, MRE11, TRIM28, ERCC1, SDCBP, DSCC1, TLK2, SMAD4, PIH1D1, RNF8, MSL1, PALB2, TONSL, RB1, MAP4K4, NXT1, MSH2, DCUN1D5, CHTF8, EREG, NASP, FANCE, H2AX, RAD23A, DNM2, GLMN, CDC25C, NFRKB, GABPB1, FANCD2, RNF168, SP3, RFC3, GATA6, EME1, SUPT3H, TP53, FBXW11, PAN2, FOXN3, LIG1, PARP1, DNAJA2, CDK10, H1-2, MAU2, TSC1, MMS19, KANSL3, UBE2C, PNKP, PARP2, LCMT1, HSPA8, MED12, PIAS1, POLE4, MYBL1, USP7, UIMC1, RAD18, PAGR1, MNAT1, CNOT10, CDK2, RAD51D, DHX36, NEK2, KMT2D, MAD2L2, NCOA4, FXR1, PAXIP1, MND1, DOT1L, CSNK1A1, CREB1, KDM1A, HSP90AB1, FOXM1, PPIE, FBXO44, POLE3, SGO1, HNRNPU, UFL1, HERC4, SLX4, RIF1, ESR1, SENP1, SUZ12, FBXW7, ERCC8, NBN, NUB1, DDX5, TEN1, CNOT3, SMARCA4, PSME3, TAOK2, HUS1, FEN1, JMJD6, FANCM, RPA1, TP53BP1, KIF18A

Column: 41598_2025_99853_MOESM2_ESM.xlsx-a-C19ORF40
Genes (166): RAD51AP1, HUWE1, ERCC4, RFC3, CNOT2, FLCN, HERC4, JMJD6, ERCC2, PHF10, MSH6, HRAS, NAE1, TADA1, MARK2, FANCE, ERCC5, HSP90AB1, SMG7, PARP3, LRWD1, HIRA, LMNB1, KIF18A, FAN1, CENPC, XPC, RAD51D, FXR1, KIF4A, GIGYF2, FIGNL1, FANCI, POLE3, RTEL1, H2AX, DOT1L, OTUB1, RAD1, PPP4C, PIAS1, MAEA, XRCC4, POLM, SUPT7L, DNAJC8, POLE4, RAD51, GTF2H4, UFL1, RNF8, RAD50, SETD2, MAD2L2, FBXW7, TFDP1, NPLOC4, POLK, PNKP, CNOT10, SLFN11, CDK2, ERCC1, EME1, PPP2CA, RBBP8, SMAD4, SNAI2, FOXM1, RPA2, UFM1, MUS81, SMARCA4, MDC1, EP300, MLH1, RAD54L, MRE11, PARP1, MSL1, NACC2, PPIL1, PPIL2, POLQ, TP53, ZNHIT1, TP53BP1, RB1, PAXIP1, H1-5, LCMT1, TOPBP1, GTF2H5, CDC6, DHX9, SP3, DSCC1, FBXO44, MAPK14, PPP1CC, NAA25, TONSL, FANCM, DYNC1LI2, POLA2, FZR1, NAA50, KDM1A, RAD17, RAD51C, MED1, RAD23B, RAD51B, UBE2L3, FBXW11, CUL1, ERCC3, MNAT1, NCOA4, ELAVL1, RAD9A, PPIE, CNOT3, PRIM1, MCM8, STAG1, SKA1, HAUS3, ENC1, TRIP12, NBN, TRIM28, MAPK1, PCBP1, TSC2, TAF11, PCGF1, FANCF, PIH1D1, DBF4, PTEN, LIN37, FANCB, UBE3A, XRN1, XPA, RNF168, LIG4, RECQL5, NFRKB, RPA1, ESCO2, XRCC3, HUS1, CUL3, MSH2, KEAP1, MED16, ESR1, PAGR1, TAF3, FEN1, UBE2C, MMS22L, SLX4, ENY2

Column: 41598_2025_99853_MOESM2_ESM.xlsx-a-CDCA5
Genes (159): RAD51, FOXM1, XRCC3, ZFYVE19, FBXW11, SMARCA4, MNAT1, H1-5, MUS81, KDM5A, TAOK1, PPIE, POLH, FANCG, FOXN3, RMI2, PAGR1, PPP2CA, PIAS1, PDS5A, RAD1, RBBP8, FEN1, NAA30, RAD51C, PSMB6, EME1, PTBP1, SMARCB1, LIG4, STAG2, TLK2, SETD2, JMJD6, TFDP1, POLE3, TAF11, THOC1, CDCA5, PSME3, DDX11, SIRT6, GMFB, MPHOSPH8, RMI1, NAE1, RAD51B, PTEN, HUWE1, TAF13, CSNK2A2, LIG1, USP14, PMS2, MCM9, FANCL, DYRK1A, RAD9A, UBE2C, NBN, POLQ, NFKBIA, MAPK14, CYLD, CNOT2, UFSP2, NHEJ1, CDK2, HUS1, PBRM1, PNKP, TP53BP1, ERCC6, UIMC1, TADA1, UBE2S, MIB1, CNOT3, ERCC2, MED12, RB1CC1, POLN, ERCC3, MCM6, HAUS5, RNF8, RPA1, UBR5, LCMT1, MRE11, ORC2, ESR1, MAP2K7, CNOT1, LIN37, HIRA, PARP1, RIF1, PAXIP1, USP7, GPATCH1, RPA2, TRIM37, DNAJC8, ERCC4, STAG1, NAP1L4, DNTTIP1, RECQL5, FANCM, E2F3, EREG, RAD51D, NCOA4, XPC, FIGNL1, RB1, KIF4A, HAUS3, FBXW7, MMS19, GTF2H5, SMAD4, MSH6, ERCC8, RNF168, RAD17, CENPO, OTUB1, RFC3, HSPA8, HSP90AB1, TOP1, SKA2, CUL5, SUPT20H, POLE4, EP300, ERCC1, RAD50, MAD2L2, FZR1, FANCF, HNRNPU, GTF2H1, TEN1, KANSL2, KEAP1, PRIM1, NPLOC4, H2AX, PHIP, NAA25, SLX4, TADA2B, TAF8, UBE2L3, TP53, FOXP1

Column: 41598_2025_99853_MOESM2_ESM.xlsx-a-COPS4
Genes (158): EP300, MAPK1, RECQL5, XRCC3, GNAS, MED16, XRCC4, MAPK14, PPP1CA, RAD9A, IKBKB, SUPT3H, DOT1L, PSME3, H1-5, TAF3, PPIL1, RAD54L, MED1, CNOT3, USP7, HMGCR, ISG20L2, HAUS5, KANSL2, PAGR1, NAA30, TP53, PRIM1, WEE1, TP53BP1, RTEL1, TRIP12, RFWD3, DDX11, MUS81, HIRA, PSMB6, THAP7, ERCC4, TAF13, MRE11, MAP4K4, RPA1, RB1, HUS1, H2AX, RAD51C, LATS2, RPS6KA6, RAD17, MAD2L2, XPA, POLE4, COPS4, H1-2, MTA2, FANCM, FOXN3, PIH1D1, FOXM1, SLX4, PIAS1, RAD51B, ELAVL1, FZR1, NAE1, NASP, MYBL1, DBF4, KANSL3, NPLOC4, ERCC8, SMARCA4, TAF11, POLE3, TADA2B, FANCG, HRAS, FBXW7, ERCC6, LCMT1, GTF2H4, HSF1, EXO1, RAD51D, FANCI, MMS19, ZNF451, DHX9, MAP2K7, NPEPPS, UIMC1, SMUG1, LAMTOR2, CUL3, RAD50, MSH2, NAA35, LIG4, CDK10, XRCC1, STAG1, NFRKB, PUF60, PALB2, RPA2, TDP1, SMAD4, MCM6, PTEN, SETDB1, UBE2S, POLQ, PAXIP1, FLCN, GTF2F1, WDHD1, OTUD5, RFC3, FBXO11, FXR1, RNF8, PARP1, PPP4C, EPC1, HSPA8, RAD51AP1, NEK2, UBE3A, HNRNPU, HUWE1, STAG2, OTUB1, RIF1, RBBP8, PPIL2, TAOK2, ZNF207, MNAT1, RMI2, MDC1, KMT2D, RMI1, NBN, CLASP2, ENY2, PDS5B, METAP2, ORC2, RAD51, POLH, UVSSA, CNOT10, DDX5, SDCBP, HELQ, SUZ12

Column: 41598_2025_99853_MOESM2_ESM.xlsx-a-COPS8
Genes (155): SUZ12, TDG, RAD51B, HNRNPU, MAU2, COPS8, TP53, NFRKB, FANCD2, SYCE1, RFWD3, KDM1A, TP53BP1, PARP1, SMG7, SGO1, UBE3A, RRM1, PTBP1, RNF168, ERCC2, SLX4, DBF4, LIG1, RBBP8, MSL1, MCM6, H1-5, DSCC1, CDK2, TRIP12, RMI2, MAPK1, RTEL1, RPA1, SMARCA4, FAN1, POLR3G, PAN2, NHEJ1, ZNF207, RPS6KA6, SUPT7L, ERCC6, TOPBP1, HIRA, UVSSA, NEK2, OTUB1, WEE1, CSNK2A2, ETS1, FOXN3, IKBKB, RAD1, NFKBIA, FLCN, PPIL2, HSP90AB1, RCL1, ERCC5, ORC2, SMAD4, POLQ, TOP1, RIF1, SMARCB1, RAD50, GLMN, PPP2CA, FBXO32, SART1, LIG4, MCM8, POLA2, FXR1, LAMTOR3, UBA3, ZNHIT1, MCPH1, MYBL1, MAD2L2, MTA2, PIAS1, F2R, TDP2, XRN1, NBN, RAD51, RPA2, DHX9, RFC3, PPP1CC, RECQL5, POLK, KIF18A, KDM8, MDC1, PPP1CA, MUS81, MED1, KEAP1, PRIMPOL, PTEN, EP300, SDCBP, POLE4, NPEPPS, GRB2, HUS1, RAD51C, UBA5, SETD2, NAA35, POLE3, RAD18, FZR1, KANSL3, H2AZ1, TAF8, DDRGK1, MRE11, XPA, SLFN11, XPC, RB1, RAD9A, MSH2, FANCI, FIGNL1, THRAP3, RAD54L, PSMB6, SIRT6, RAD51D, DYRK1A, PSME3, FEN1, MMS19, HSPA8, EME1, NAA50, TAF11, CNOT2, TLK2, FANCL, PMS2, GIGYF2, PKMYT1, METAP2, STAG2, H1-2, MSH6, ORC6, MED12

Column: 41598_2025_99853_MOESM2_ESM.xlsx-a-DCLRE1A
Genes (142): MAPK14, FANCB, SMARCA4, DUT, UBE2C, PPP4C, POLQ, SMARCB1, PUM1, RAD51, ERCC3, PPP2R2A, KIF18A, UBR5, OTUD5, JMJD6, PPP1CC, H1-5, NAA50, RBPJ, POLK, NBN, THRAP3, FBXO44, ERCC8, HAUS3, POLL, PAXIP1, NSMF, KDM1A, RAD50, LAMTOR5, POLE3, TRIP12, PIH1D1, H1-2, NEK2, SF3A2, RNF8, DYNC1LI2, PUF60, PSME3, LCMT1, PTEN, YWHAE, RMI1, MTA2, KIF4A, PARP1, TEN1, MDC1, RAD51C, FANCM, MRE11, RNASEH2A, SUPT3H, LIG4, ELL, RAD17, HIRA, PCBP1, MNAT1, LATS2, NPLOC4, MSH6, STOML2, DCLRE1A, SKA1, H2AX, PNKP, XPA, TP53BP1, SLFN11, SMAD4, RTEL1, SMARCD1, RNF168, RBBP8, RAD1, FZR1, CNOT3, RFWD3, PAN2, MED16, PSMB6, TLK2, MED12, KCTD10, UBA5, XPC, TAF13, EP300, TSC1, FEN1, RAD51D, XRCC1, GLMN, ZNF207, OTUB1, RFC3, TOP1, PPP2CA, KDM5A, SMG7, PPIE, FOXN3, PKMYT1, TADA1, USP7, NACC2, XRCC2, UNG, TP53, SGO1, WDR48, RB1, ERCC6, CNOT1, NPEPPS, HSPA8, MAU2, SNAI2, MCM6, EXO1, MAEA, ORC6, GPATCH1, RAD9A, UBE3A, PDS5A, RPA1, DDRGK1, OLA1, RAD18, MAD2L2, RPA2, PATL1, HNRNPU, UIMC1, RRM2, MUS81, FANCL
